Source: Rummagene, which extracts columns of genes from supplementary tables. Genes are given as human symbols even where the study used another organism, and not in the table's order.

Genes (406): CXCL10, CD2AP, NEK4, TRG, JCHAIN, CD38, SOS1, PTGER2, TRIM22, HLA-DRB5, LILRA1, IKBKG, PFKFB3, CCL3L1, ITGAL, TXK, F8, FCGR1A, HCAR3, FLNA, PLEK, CENPA, ECE1, UNC93B1, AFF3, LY6E, PSMB8, CPT1B, CH25H, TRIM26, NUPR1, IRF7, IFI44, UBE3A, STAP1, RGS1, TAP1, TLR7, SMO, GCNT1, ATF3, GPI, CSF2RB, GBP1, USPL1, IFIT5, FCMR, IRF9, MAP3K8, IFI27, CCL8, SSB, HLA-DOA, FPR2, NAMPT, TFDP2, PGGT1B, WIPF1, CTSL, RIN1, BRCA1, NCF1, SPIB, AIM2, NAPSA, ACLY, UBE2L6, CHI3L2, KCNMB1, IL15RA, DEFB1, HP, GLS, HHEX, KLF6, VSNL1, PAX5, TAF5L, TRA2B, CDK4, TRD, CXCL11, CNTN6, IRF1, ADAP2, IFNG, IL18BP, SP140, CTNND2, PAX8, ALOX5, ISG15, ATP13A1, MGLL, HSPA1A, EGR1, IFRD1, BLNK, SLC1A5, CDC42EP1, PDE4B, CD4, MCL1, DYNLT1, IRF2, TSPAN15, KLF2, UBD, CKB, PKD2, CLEC10A, DUSP5, PLA2G4C, TARBP1, SELL, CNTRL, TNFRSF11A, PPP2R2A, BLVRA, SPRY4, STAT2, FBXW2, CCR5, BGN, INPPL1, FBXL2, IFI6, OAS1, COX17, NMI, DAB2, LGMN, IL18R1, OAS3, OSBPL1A, LIMK2, PLSCR1, IGL, RET, BCL7B, GSTM5, BAK1, ANXA4, NR3C1, FAS, FAF1, IFITM2, BLZF1, MMP16, RIPK1, MS4A7, CD164, SNX2, KRT8, ALOX12, SPTA1, SCARB2, EPB41, HK2, CALD1, CAMK2A, BAG1, RRBP1, RGS6, B4GAT1, AGT, HSP90AA1, JUP, STOML2, PTCH1, USP25, WARS1, CYBB, MBNL1, IL7, CAPN2, TLR1, ST3GAL5, MFHAS1, FMR1, POLR2B, TLR3, ETV6, GBP2, OAS2, CYP19A1, GCH1, KPNB1, LBR, IFITM1, TNFAIP2, TFF1, CXCR2, STAT1, SFTPB, GLB1, ZNF107, LGALS9, PRKRA, PSMB9, TAPBP, GUK1, ISG20, SOCS1, LANCL1, APOBEC3B, MYD88, ETV4, PMAIP1, LAG3, SP100, STX11, ADAM19, SLAMF1, BCL11A, LAP3, HSPA1L, ELF1, PATJ, CCL7, UVRAG, CCND2, CD72, PDGFB, DEFA1, MEF2A, BARD1, TAP2, MSR1, LEPR, CBR1, CYP2J2, NBN, CISH, TRIM34, DMXL1, IFI44L, IRF4, IDO1, RTP4, SP110, CXCL2, DYSF, IFITM3, SIDT2, ADGRE2, SAT1, ENPP2, ETAA1, DSC2, FASLG, DUSP7, MRPS15, C1QB, SPTLC2, NR4A3, CFLAR, NIN, LGALS3BP, AKAP10, CCL4, JAK2, PCDH9, SUPT3H, MARCKS, BRCA2, NLRP1, NCOA2, IL15, DRAP1, RERE, HS6ST1, ITIH2, VAMP5, C4A, IL6, KLRB1, CCL13, PMS2, MAP2K5, RNF114, CCNA1, LMO2, WT1, ADM, TNK2, CCR1, RIPOR2, RPS6KA5, MX2, SDS, CD86, APOBEC3G, EDN1, UBE2S, ICAM1, KCNA3, LAMP3, PRKX, CD59, MMP25, PML, RBBP6, TGM1, CD163, P2RY13, CCRL2, GADD45B, CD69, IRF8, MX1, TENM1, C3AR1, TRIM38, SYN2, BST2, SIT1, CASP10, IFI35, HBG2, C2, SERPING1, ITGAX, SRRM2, TRIM21, ADAR, CDK17, LGALS2, UBE2C, H2AC18, ACSL1, IKBKE, CASP5, FUT4, CASP1, NEBL, LYN, UBQLN2, FTL, SERPIND1, NUB1, RPS9, RBCK1, IFIT1, EIF2B1, DLL1, CXCL9, IL1A, RIPK3, KDELR2, MED1, THY1, USP18, CHKA, CFB, ATM, FGF1, PALM2AKAP2, PDGFRL, ATF5, PRKAG1, TCN2, CENPE, PFKP, INPP5D, DNMT1, NOTCH1, TOR1B, BUB1, TANK, PIM2, CAD, COL3A1, XAF1, NET1, CDKN1A, FLII, E2F1, RALB, TBX21, KIF20B, LTA, MNDA, USP15, DHFR, LMNB1, IL1RN, FBLN1, NFE2L3, GMPR, IFI16, ZNG1A, EIF2AK2, LTB4R, APOL3, EIF4ENIF1, AFF2, XRN1, GPR161, UBA7, RASGRP1, FOXO1, TNFSF10, ELF4, NKTR, CACNA1A
Column: 41598_2021_86002_MOESM4_ESM.xlsx-IFN-geneSymbol
Caption: To interrogate pathologic pathways in the **3**  Supplementary Information 4

Genes (277): AK9, COLEC12, KRT7, ICAM2, ABCC9, CHST9, CEP126, SOCS3, CFAP54, CFAP43, CACHD1, CLEC14A, ACOXL, RND1, ZNF385B, GPC5, ACKR1, KLK10, MT-CO2, SRPX2, PAPSS2, AQP1, PTGFR, MUC4, NAPSA, ROR1, DNAI4, TMEM232, DNAH11, NCEH1, LRGUK, FABP6, DLGAP1, CFAP77, TCIM, TTN, CCN1, MMP7, DCDC1, RAMP2, MAPK10, ELAPOR2, DNAH7, SPARC, CYYR1, PTPN13, NIBAN1, ESRRG, CTNNAL1, DNAH3, S100A10, NTM, CFAP96, CCDC170, TPPP3, EXOC6, NTN1, ZMYND10, VTCN1, MEIS2, SCEL, KCNT2, ABCA1, CFAP73, SOX4, RASGRF1, ANKRD29, CFAP61, CLIC5, P3H2, CLDN5, DNAH12, IGFBP4, HOMER1, SEMA6A, ANOS1, COL4A2, NEBL, PTPN21, LMNTD1, ANKFN1, CLEC19A, MACROD2, ENTREP1, TP63, ARHGEF26, AGER, TNFRSF12A, BMP6, PCDH9, VWA3A, THBD, KCNJ15, DLG2, EPB41L5, CFAP157, TGFBR3, RSPH1, PTPRB, CCDC146, SLC1A1, CTSH, ATF7IP2, WIF1, SCD5, DRC3, ABCA3, GALNT13, SFTPA2, DTHD1, CA4, ENPP2, MEF2C, NELL2, MS4A15, C8orf34, NEK11, WFDC2, AQP4, CLIC6, DPPA2, PREX2, RHOBTB3, PTRH1, AGBL4, LHFPL3, NTN4, RP1, PGC, TTC29, CAV1, ARAP2, HHIP, GDF15, ADGB, KIAA0825, CFH, CP, KRT19, PRMT8, ITM2A, ULK4, SLCO2A1, TSPAN13, CFAP70, CLDN18, GLIS3, CAPS, ADAM28, LIN7A, ST6GALNAC5, CFAP221, NECAB1, ETV1, PRSS12, RANBP17, SRGAP3, DYNC2H1, KCNQ3, CAV2, CXCL2, MT-ND3, MT-ND1, PLCB1, SERPINA1, PIGR, SPOCK2, RGS16, EMP1, KHDRBS2, LRRK2, PHLDB2, HS3ST5, PRSS23, MAP2, AGBL1, SH3BP5, LRP2BP, SCGB1A1, AADAC, TEKT1, NEK10, C3, ZBBX, DNAI2, FGFR2, ARRDC3, GPM6A, FOXO1, HLA-E, PACRG, MROH9, FHAD1, NALF1, TCF4, SPEF2, DOCK4, TMEM163, FLRT3, KRT15, TSPAN19, ADIRF, PLCB4, SAXO2, ELAPOR1, ALPL, DMBT1, CNTN6, PALMD, GNG11, DNAAF1, CCDC17, TM4SF1, PLCL1, SLCO2B1, AGR2, VEGFA, CCDC141, LAMA3, DEPP1, NHS, MME, DNAH6, FOLR1, DAPK2, ADGRL4, FRAS1, C21orf58, SLC39A8, DPYSL3, PLCE1, BST2, BPIFB1, EMP2, EYA2, FLI1, SDR16C5, ITGA1, MYO16, KRT18, ERN2, CCDC78, MT-CO1, MAGI2, ETV5, ANO2, CLU, FLT1, PTPRT, KLK11, CIMIP1, ECT2L, COL4A4, CYP4B1, SAA1, AKT3, AGR3, SFTPD, PARM1, ARMC3, PCYOX1, IL33, TMEM164, CNTN4, SFTPC, MS4A8, FNIP2, MFSD2A, FMO2, CIT, VWA3B, SCN1A, CCDC30, FREM2, SPAG16, CCDC85A, KCNQ5
Column: 41598_2021_86002_MOESM4_ESM.xlsx-UCSC_Lung_Cell_Types-geneSymbol
Caption: To interrogate pathologic pathways in the **3**  Supplementary Information 4

Genes (135): PTPRQ, NFASC, FGF5, FOXF2, MGP, ANKRD45, KCNMB2, FBN1, EGFL6, IL19, ANPEP, PLPP4, CHRM2, ASPN, ANGPTL2, CEMIP, P3H3, GUCY1A2, UBL4B, TMEM130, VEGFC, DDR2, P4HA3, SEMA3A, LY6K, FST, VAT1L, TMEM47, CCDC81, ALPK2, TIMP3, NTF3, COL3A1, PDZRN3, WNT5A, SLC16A2, CAVIN1, DKK1, PRKG1, PAMR1, FSTL1, PDE8B, C1S, UACA, NID2, MGARP, ANO2, SUSD5, GPR176, PAX3, CATSPER3, BMPER, PCDHGA7, PLEKHA4, TRPC4, COL5A1, COL14A1, PSG5, KRT34, ELOVL2, TIMP2, HSPB3, HSPA2, PDGFRA, CNN1, MXRA5, WNT5B, OLFML3, SVEP1, MMP2, PLA2R1, LMOD1, GREM1, COLEC10, SPHKAP, CPZ, SSTR1, FBLN7, NEXN, MYPN, MXRA8, C1R, PCDHGA3, KIRREL3, LOXL4, MKX, KRTAP1-5, GLT8D2, CRABP2, THBS2, ADAMTS6, ARMC9, TRHDE, GREM2, SMIM2, SEMA6D, CXCL12, LAYN, GRIK2, LUM, KRTAP3-1, DRC10, FAM180A, DMRTA1, MARCHF4, MFAP5, GLIS1, ZFPM2, CLMP, CCDC80, SHOX, CHAC1, SPARCL1, MFAP4, EMILIN1, PLPPR4, TBX15, AGTR1, PCDHGA2, BDNF, STXBP6, ADAM33, BDKRB2, PDGFRL, C11orf87, TMEM119, FMN2, CCDC102B, L1CAM, GFRA1, SEMA5A, HSD17B2, CPXM2, DCN, STC1
Column: 41598_2021_86002_MOESM4_ESM.xlsx-Other_Tissue_Cells-geneSymbol
Caption: To interrogate pathologic pathways in the **3**  Supplementary Information 4

Genes (138): SLAMF7, RNASE2, NCF1, C1QB, MRC1, HSPB1, APOC1, IFITM3, SMPDL3A, ANKRD22, FABP5, CTSL, IER2, HAMP, IFIT3, LPL, FCN1, VCAN, IFITM1, CYP1B1, HSPA1A, FBP1, HLA-DQA1, TGFB1, CCL7, CLU, CXCL11, C1QC, CORO1A, TIMP1, COTL1, VAMP5, GPR183, FPR1, RBP3, CCL4, SERPINB1, GBP5, HSP90AA1, GCHFR, INHBA, GBP1, TYMP, S100A8, ACTB, MCEMP1, CTSB, MS4A6A, BAG3, DNAJB1, ISG20, HSPA6, CD86, ACP5, PLA2G7, AKR1C3, NFKBIA, PMP22, RSAD2, APOE, HSPA1B, PLEK, SDS, HSPH1, GCH1, SERPINB9, MSR1, CCL18, S100A12, PEBP1, CD52, ISG15, LILRA5, DUSP6, HPGD, SDC3, SGK1, LGMN, GPNMB, CCL8, IFITM2, CREM, PLD3, CALHM6, CCL4L2, TNFSF10, CD84, IFIT2, SOD2, CCL2, MX1, CCL3L1, PLAC8, MPEG1, SPP1, A2M, CCL3, STAB1, LST1, NUPR1, APOBEC3A, TFRC, IL1RN, FPR3, WARS1, NAMPT, ANXA2R, MARCO, ALDH2, CREG1, IL7R, FABP4, SLC25A37, ARL4C, NINJ1, HLA-DQB1, BCL2A1, CXCL10, ALOX5AP, HMOX1, RNASE6, CSF1R, NRP2, FFAR2, DEFB1, S100A9, CD14, CXCL8, SELL, CFP, RNASE1, LIPA, RGS1, HSP90B1, IFIT1, MS4A4A, IDO1, MMP14
Column: 41598_2021_86002_MOESM4_ESM.xlsx-Liao_et_al-geneSymbol
Caption: To interrogate pathologic pathways in the **3**  Supplementary Information 4

Genes (2090): AP1S1, PPP4C, RIOK1, SPP1, TYMS, CXCL13, RTN4, APOL1, SMIM3, GNL3, AGPAT5, PSMB9, CD200R1, CCL19, SRSF7, DDX39A, ACTN4, PSMD10, FKBP1A, TBXAS1, PSAT1, LY86, WASF2, CCL22, CDKN1A, RPA1, EVL, SHISA5, TMBIM6, PLSCR1, MT-CYB, RPS16, SEC61B, BRIX1, NPL, EMP3, LSP1, MRPL20, CDC45, ARMC9, UBXN1, ADORA3, BIRC3, ODC1, ATP6V1B2, GLRX, CSRP1, PYCARD, PROS1, CYTIP, IFITM2, RARA, GAR1, GM2A, PTBP1, LSM2, TES, TM6SF1, DNMT1, CD93, H2AC20, KANK2, NR4A3, TIPE3, UHRF1, EIF3C, PPP3CA, SNRPD3, FOLR2, PPA1, TRIM47, JPT1, ATP5ME, HACD1, GPX4, CCL26, CCL2, GNGT2, SGO1, CXCR2, WARS1, TIMM13, BLTP2, DYNLT1, TXN, NRP2, TNFRSF11A, MRPL52, PRXL2B, METAP2, CD80, C3AR1, DHRS3, ARL8B, CLEC4E, SDHC, RPLP1, MYL12B, HSP90AB1, CCND1, PLXNB2, RPS21, ITGB2, KLF6, SYNGR1, SLAMF1, CCT5, B3GNT7, CREG1, THRB, ETV1, S100B, RPL39, HNRNPAB, ERH, MMP2, CD44, CRIP1, PARK7, PDE1B, CYRIB, NUCLEOLIN, P2RY6, IL17RA, PTPN1, COPE, CD276, PDCD11, FYB1, NFKBIZ, TMSB4X, CBFB, NOP56, RPA3, RNF19B, CCL4, HMGB2, S100A11, ITGB1, SFPQ, APOL3, TEX264, CD36, ANG, RPS26, DMKN, RTCB, CCL8, TRIM58, HNRNPD, ARL4A, SCARB1, ATP5MF, OSBPL8, PMVK, IL15, LAMP2, ETFB, BIN2, PCBP1, NFIC, DBNL, PDLIM7, TPM3, SPCS2, SNRPE, SYT1, CCT3, PLA1A, VRK1, CSRNP1, PRMT1, FAM162A, PRDX5, RGCC, INSIG1, LUC7L3, SF3B5, NUDT5, RFK, TAX1BP3, SSNA1, CENPX, DENR, UQCRC1, CKAP2, SRSF5, HCK, PRCP, APOL2, ARID1A, EMD, KNL1, SSR2, ANP32B, CCL5, BLOC1S5, ADSS2, ROMO1, DDX3X, C4B, RPL36A, TNFRSF21, CHCHD4, ELAVL1, PFDN4, YWHAG, HLA-A, PSMC3, PNKD, NDUFA3, RPL17, LAMTOR1, HDGF, EMILIN2, TLR2, CPM, BHLHE40, IL7R, ANP32A, NPTN, LSM7, SEMA4D, PSMB8, TCEAL9, CCDC34, PTX3, ATP5MC1, TUT7, DTYMK, NUBP1, MID1IP1, GSTM5, CDK1, RPS19, HSPE1, MRPL49, KIF22, RPS6KA2, PLA2G15, ANKRD37, GRK3, LSM4, SSH2, TENT5A, LILRB5, CDK4, CTSF, G3BP1, CAVIN1, DOK2, CCT2, PDCD5, MRPL57, HINT1, OPHN1, RAB11FIP5, ILF2, PRIM1, RNASE4, MYADM, CCL15, ERN1, PA2G4, CD14, RRM2, LSR, ASAH1, ZMIZ1, CEP55, CA2, VKORC1, TNFAIP3, SELENOH, SLC16A3, H1-4, HP1BP3, RAC2, CCL17, CNOT6, MAN2B1, NUPR1, MIF, SERINC3, GSDMA, TPD52, CDCA8, NDUFV2, LAPTM4A, GAPDH, SPHK2, TMPO, KANK1, CFL1, IDO1, TCN2, ADAM8, MDH2, RAD21, HBEGF, MILR1, WDR12, CTSA, EXOSC8, JMY, FEN1, GSR, CLTA, NFIA, ARPC3, YBX1, VCP, FRMD4B, PTBP3, TREML1, PLBD1, TIAL1, LRR1, IFITM3, GAS7, HMOX2, MAGOHB, MT1A, TRIM28, SNRPC, IL12B, CLEC4A, MCM3, SELPLG, IL18, STING1, HMMR, TACC3, SIRPB1, CCNE2, IFNG, F10, RPL18A, TIMM10, VSIG4, TRIP13, GPR132, PABPC4, KDELR2, ODF2, COQ7, IL23A, POLE4, BRD7, SEC61G, ITPA, RRAGA, PLK1, NOP58, RPS27L, MRPL51, COX6B1, MAF, BLVRB, TMEM86A, UNC119, CCL3L3, STAT6, CYB5R3, LAMC1, ANP32E, NCAPH, MBNL1, TALDO1, GLTP, UNC5B, BICD2, SIK1, VIM, A2M, PFDN6, NDUFC1, MXD3, SEMA4A, NAA30, KIFC1, ACTR2, ARL6IP1, FLNA, TGFBI, UBC, PLOD1, CKB, PPID, FAS, PTGS2, CHD9, RHOG, TRIB1, GLIPR2, HNRNPU, AGPAT4, SKA1, ADK, MFGE8, BIRC2, CNN2, IFI16, CASP6, TMEM167A, PKM, PKIB, DUSP1, UQCRFS1, HUWE1, NENF, GLIPR1, PAK1, TRIM21, ATP6AP1, KLF2, ATP5MJ, SH3GLB1, TMEM176A, KPNA2, ZNF331, HESX1, H2AJ, ARHGDIB, LYL1, SLC6A6, COX5A, OLFM1, U2AF1, ENY2, ALYREF, LACTB, AHNAK2, MT-CO2, CNPY2, NRP1, RPS19BP1, XAF1, KCTD10, TARDBP, TEX30, OAS2, UNC93B1, FGL2, NUS1, ZFP36L1, PTAFR, TDRD10, TCF3, ALOX5AP, SHCBP1, EIF3K, NR4A1, F13A1, WDR77, PDAP1, MRC1, IGFBP4, DNM1, TREM2, KLF4, TUBA1C, MIS18A, MRPS26, UCK2, HSPA8, C11orf68, BAG1, GJA1, IL2RA, FGR, TAF1D, GABARAPL1, HMGB1, S100A1, BUB1B, CRLF2, IL1B, ANXA2, MAGOH, LYZ, LY96, S100A10, RGS18, HAUS1, LEPROT, ACAD9, SNRNP25, CD109, ANXA1, ITGA5, EMP1, TAMALIN, NOP53, LRRC25, IDH3A, AURKA, LIPA, RFC1, VEGFA, MCL1, MSRB1, RPS15, ACP5, ITGB5, MPC1, PRDX4, TDP2, IFNGR2, RAE1, C1orf54, MTSS1, TIPE2, IFI6, CHIT1, ALOX5, ADAM12, FAU, IFNGR1, DYNLL2, MT-ND2, CRACR2B, NAV2, ING1, NIBAN2, ITGAX, MANF, RAD51AP1, MRPL33, S1PR1, LARS1, EYA2, TMED2, PCBD2, CLIC4, DUSP2, CENPQ, BORCS6, PSD3, CX3CR1, SIVA1, NHERF2, TLR5, EPS15, UQCRQ, LGALS1, PRDX6, SNRNP70, S100A8, NASP, SCOC, UEVLD, TSLP, CDK2AP2, FERMT2, VASP, NRARP, SLC7A5, MIS18BP1, RPL8, UBE2D3, CRYBB1, DNAJA4, LTC4S, PSME2, CHCHD2, NOS2, POLM, GRN, NMT2, MNDA, DKC1, MYO1G, MT-ND3, MMP14, PARL, PURB, PPM1N, FABP5, EDN1, NDC80, GLUL, TACC1, NISCH, SF3B6, APOBEC1, TSPYL2, RFC3, TOR1A, NFKBIB, RPS3A, ATP5MC2, CSF2, SNCA, FKBP4, RPL10A, SNX5, CAVIN3, NRBP2, DGUOK, SNRPF, LTB4R, IER2, MRPS25, GADD45G, CCNB1, CCL20, BTG1, ITGAE, MT1E, CISD2, CTSS, RHNO1, TPX2, PLP2, MRPL54, CKAP2L, PDGFA, GATB, ARF5, NSMCE1, RCC1, PPT1, RGS1, FCER1G, PSMD1, NDUFS6, CXCL11, PTGFRN, TRAPPC5, TXNRD2, LGMN, HIRIP3, UVRAG, RPL23, ESD, JAK2, HLA-DRA, SYCE2, STMN1, RPL35A, RPS18, MGST1, ARSB, TIPIN, IGSF21, ABCA1, ANXA11, NONO, HILPDA, DIP2C, CSF2RB, RAB7B, STIP1, MYBL2, CTCF, RPSA, H2AZ2, POLR2K, PDE4B, DSE, TRAF1, MEF2C, SPCS3, MINDY2, IRF1, NAMPT, ADAM28, DCK, PRC1, PMEPA1, LGALS3, GBP1, SNX2, KLC1, WDR89, SLC25A4, STAB1, ADAM15, NCBP1, RIN3, S100A9, SOCS3, NUDC, PNO1, CLSPN, FASTKD5, SHMT2, MRFAP1, TREM1, LMNB1, SPRED1, MT-CO3, ACOT7, CD163, B2M, SLC7A11, CXCL16, P2RY12, AK6, SLC38A6, CXCR1, EVI5, SYAP1, RNF13, EMC1, PLXND1, TNS1, SPTSSA, PSMA6, FBXO32, BAX, ATF3, PRR11, IGF1, CD209, GPR34, SBNO2, HMGN1, TPPP3, UBE2N, USP50, CD47, PLK4, HACD4, PRRC2A, GNG5, PRMT9, CCL7, CYBB, RPL27A, MS4A7, CCNB2, TUBB, CAP1, HPRT1, AOPEP, PITPNA, EZH2, CD28, ZFP36, SERPINE1, ABCB10, MPHOSPH6, TMEM14C, S100A13, TIMP1, ATRAID, LST1, QDPR, TARM1, CXCR4, TNFRSF1A, NSUN2, VAMP4, ABHD12, MICOS10, ORC6, RPS27, RPL37A, TBC1D2, ATP6V1D, RPL30, PLTP, POLR2F, RCC2, RALBP1, PSME1, TMEM123, SET, EBNA1BP2, EIF3A, NOP10, PDPK1, NUP93, CCNH, TGFB1, CYB5D1, HSP90B1, CHD7, TMEM106A, MELK, CD24, NHP2, DDX39B, EFNB1, TIMM8A, SELENBP1, DNAJB1, TMEM97, CALM3, CDKN2C, TMEM106C, RNF149, ATP5MG, CD9, LRP1, SDC4, NIP7, HSD11B1, RPL9, ATP5F1B, ARHGAP11A, TK1, CD63, PSMD14, BCL2A1, MT-ND4L, FEZ2, TAGLN2, FCGRT, CXCL9, NFU1, DAPP1, CIAO2A, ITPRIPL2, APRT, HOXB6, KMT5A, COX7A2, LITAF, METRNL, FIS1, KTN1, PABPC1, CKS1B, TSPAN17, HMGN5, CCNA2, LLPH, BLNK, PBXIP1, MAPK1, CST3, DCBLD2, TCF4, ARF1, COPS9, ASF1B, SPHK1, KLRB1, RAB31, ENPP1, MARCKS, CX3CL1, EIF3H, PCBP2, PSMA1, SESN1, PHLDA1, SASH1, LRPPRC, TOMM5, EIF4G2, RACK1, TLR1, FBXW4, BASP1, C16orf54, SLC1A3, FOSB, CITED2, FUCA1, TMBIM1, LUZP1, CSTF2T, LMF2, HEXA, KIAA0040, GADD45B, CD52, LMNA, TXNRD1, DCTPP1, NUMA1, HLA-DRB5, CCR2, ATP6V1A, ZNF705A, TMEM119, PSMB5, NUCB1, MAN1A1, UCHL3, CAV1, RPS13, RPS20, SMC2, ADAMDEC1, NDUFB11, IL4R, OSM, DAB2, CCND3, TLR7, PTPRN2, SMAGP, FBLN5, CENPH, AK3, CORO1A, PLIN2, STARD8, FKBP2, NSD2, H2AZ1, RPS3, PTPN6, CDC42, ERP44, NXT1, IVNS1ABP, SRSF3, SLIRP, CALU, PRKAR2A, PBRM1, SEC31A, CD4, MPEG1, HIGD1A, MRPL15, SERPINB6, RPL10, BCKDK, FCN1, SLBP, ATP5PB, PAX8, JUND, TNFSF13B, LFNG, FOSL2, IL10, TCP1, MCM4, SLC16A10, SRRM1, LTA4H, RNASET2, MRPL42, SPC25, PSIP1, CBX3, DNAJB6, NDUFA6, TMEM176B, ERI1, ATP5MK, ZNF593, CERK, DDT, CSPG4, CMTM3, RPL15, SARAF, CD302, CSTB, PGP, GDI2, RPS5, ABCC3, FCGR3A, CENPA, SRGAP2, B4GALNT1, CORO1B, TUBA1B, IL17A, ATAD2, TCIRG1, PLAAT3, FXN, HS3ST2, NCEH1, CTNNB1, CD68, HAUS4, PTPN7, MXD1, ROCK2, BOLA3, TSPAN4, KIF15, MT1F, PGAM1, LGALS9B, RPL36, PIK3R5, DDX3Y, CCL24, PON3, VMP1, GPNMB, EMC6, RUNX3, FOXP1, COX17, SRGN, MRPL28, SLC25A5, PPIH, MT-ATP6, MTUS1, YPEL3, MCUB, C19orf38, LDLR, MDH1, AP1B1, CAV2, TOMM70, GMNN, RPS12, GLA, NMRAL1, RPS4Y1, BAK1, AHNAK, COTL1, NOLC1, POLD2, FBXO5, SLC26A11, MRPS14, OLR1, POR, GPR137B, GNA13, RPL21, SUPT16H, HIGD2A, TMA7, AXL, CCL13, BUB3, VCAN, ANAPC11, TLR8, HSPA14, TXNIP, RAB11A, SH3BP5, CKS2, GCHFR, IFNAR2, NDUFS7, HPF1, SYS1, UCP2, NDUFA2, PSTPIP1, CCDC12, HSPD1, CD40, RDM1, P2RX4, NCAPG2, FCF1, KCNQ3, NDEL1, RPL5, FAIM, EXTL2, CD74, PLAC8, CEBPG, SDHD, KHSRP, PIM1, EIF1AD, LMO2, YWHAH, TMEM141, ECSCR, SCGB3A1, TMEM107, SLAMF9, HMGCL, NCAPD3, PTPRC, RPS10, CAPZA2, VAMP5, SLA, KIF11, YWHAZ, PSMA7, ITSN1, NDUFA12, EMG1, NDUFB8, CAPRIN1, CXCL3, KPNB1, RALA, APOE, NDUFB6, ITM2B, PSMB6, MRTO4, RNASE1, MEFV, BLOC1S2, SCAND1, KCNK13, SATB1, RPL18, PGM5, ST3GAL4, TSFM, PFKFB3, IFRD1, ATP6V1C1, DNASE1L1, RPS8, KIF4A, CHST13, SUB1, RSL1D1, LRP10, TRPS1, RPS9, LSM8, CAPZB, DDOST, DOK3, MS4A4A, CTSH, CTSC, HPCAL1, JUNB, MT1X, DLEU7, SLCO2B1, PHACTR1, CCR1, RAB32, LBR, SDC1, CHCHD1, NANS, NIBAN1, CYB5A, ATP6V1G1, HPGDS, RNASEH2C, ST3GAL5, SLC25A10, CIP2A, DNPH1, SMCHD1, IL15RA, LGI2, ACTB, P4HB, NAPSA, IRF2BP2, CD151, TOPBP1, VAT1, TCIM, SNRPA1, WAPL, MT-ATP8, HSPA9, RPL36AL, FNTA, C19orf53, CCL1, RPLP0, SKI, ITGB7, RSRP1, ARPC1B, ARID5B, ZBTB7C, CD200R1L, HPGD, UCHL5, CCL11, HNMT, PGM2, HCLS1, NPC2, C1QBP, COX7B, SLC37A2, PPP2CA, NR4A2, CDCA3, DSTN, MYEF2, SLC25A44, EREG, SMC6, HSPA1B, HSPA5, GSTT1, NUSAP1, DLC1, CSF1R, RAMP1, FCGR2B, PID1, CISD1, CDCA2, SYNGR2, CREM, NME1, PXK, SNRPD1, RPL34, SLCO5A1, ATP5F1C, MRPS28, MAPK3, NTPCR, MBD3, NDUFAB1, ALAS1, LAMP1, FURIN, PTMA, ACTL6A, PCNA, SFXN3, CLEC7A, PAQR5, CYC1, PSAP, ID2, TWF2, BTF3, FKBP3, DUSP22, CD84, SLC27A1, BTD, PON2, LIMD2, SNX3, SMC3, TBCE, RHOC, CXCL2, EHD4, SLC6A12, TUBB2A, NFE2L2, RANGAP1, SDE2, NR1H3, SGPP1, RABAC1, RAPGEF6, UBALD2, GMFG, MSMO1, PFN1, LILRB3, FERMT3, PDLIM2, SLC43A2, GATM, IFI44L, RBM3, ASPM, HIF1A, NUP85, HMGB3, JUN, TSPAN3, BMP2K, ROGDI, POLE3, COX6C, PBK, NUP35, GSN, VANGL1, SELENOP, SNX8, ALDOA, ERGIC3, RGL3, PLAUR, ACAT1, SELENOM, IPO5, GADD45GIP1, FAM133B, PPP2R5C, EIF6, NCAPD2, PAICS, CLEC10A, ACP2, HP, INHBA, HNRNPA0, TXNL1, PFKP, C3orf70, PGRMC1, DCUN1D5, COX5B, CXCL8, MARCKSL1, SRM, RBBP4, CHMP1B, RPL32, PPIP5K1, APLP2, DENND4A, SMYD2, F11R, MCM7, HSP90AA1, CCL3, TPI1, KLF9, CBX5, MYL12A, FCER1A, NAAA, CC2D1B, MMP19, GNAS, ISCU, HAT1, EZR, COX20, DNAJC9, SEC14L1, CXCL10, PMF1, HLA-DMB, DIAPH3, POLR2A, ITGAM, TPP1, GLDN, REL, TNFAIP2, ARL5B, UBE2C, C1orf21, SUZ12, H4C1, SNRPB, HLA-DMA, ISG15, ACOT13, RGS2, SLC16A6, EPN2, KNSTRN, GABRB2, SCAMP2, CKAP5, TMEM50A, RMDN3, SMOX, DEK, BUB1, RPL4, AIMP2, AK2, PNN, HFE, ADORA2B, NRM, MOB2, RFTN1, PKMYT1, THOC7, FOS, H1-5, SGK1, RPS11, RNF130, PPIA, FIGNL1, PGK1, TUBG1, SBDS, C1QA, ITGA6, RPL19, MAD2L1, TSPAN13, TLN1, FAM107B, TMED5, RPS7, MYO5A, RPS27A, CHST1, GTF2H5, SNRPD2, APEX1, UQCR11, H1-3, IL11RA, ALS2, VPS33A, H3-3A, BOLA2, IRF4, SKIL, ASB1, SSB, ANXA3, SMPDL3A, NDUFA5, UQCR10, PDK4, TGM2, MCM5, MATR3, PTS, SDC3, CALM1, GNB2, SMIM14, STX4, RETNLB, FYCO1, HNRNPA1, CLIC1, USP1, SIRT2, ACTR3, IL6, RFC5, FPR3, IL2RG, LCP1, C5AR1, GAS6, PDPN, NUDCD2, DYNLT2B, PUDP, CTSD, HLA-DQA1, CLEC12A, P2RY13, OAT, FAM111A, LSM3, ELOC, MAFB, MLF1, CENPK, ADRB2, CCL18, POLD4, COMT, ZNF83, SSBP4, DNASE2, LIFR, SOD2, LY6E, ANKH, PSMA2, SIGMAR1, OPTN, CHCHD10, TMEM37, TPM4, UBE2S, TSC22D1, POLR1G, ANXA6, HNRNPA2B1, YBX3, C1QC, ARPP19, NCF4, SRSF10, FCHO2, EIF1AY, GDA, FN1, MAP2K3, BTG2, EEF1B2, COMMD10, SNU13, NCAPH2, IGSF6, COXFA4L3, IL12A, SLC43A3, MRS2, COLEC12, CXADR, IRF7, LDHA, RETREG1, TNIP3, GAS2L3, ATP13A3, CKAP4, TIMP2, SEPTIN10, RNPEP, CDKN3, CCRL2, NDUFAF4, ENO2, KIF23, B4GALT1, GPR171, POLR2L, RGS10, TNFRSF10D, GSDMD, HCST, OXCT1, TOMM20, SMC1A, PKIG, SERP1, UQCC2, EMB, ALOX15, IL1R2, DHFR, LMAN2, ATOX1, PLBD2, LPL, DAAM1, TNFSF12, RBIS, CMC2, MAP1LC3A, RPL38, BRI3BP, CEBPA, WNK1, RFWD3, APP, C1QB, XBP1, DDX21, SKAP2, FDPS, PHB2, RANBP1, PTPN18, ITM2C, CENPE, NOL7, SLC2A6, CD83, TPT1, CCT8, MRPL34, P2RY14, SOD1, NAA10, LYAR, MALT1, HSPH1, PEA15, TUBA1A, FAM3C, RNASEH2B, SF3B1, SMC4, ATP6V0E1, HELLS, HSPA1A, RPS24, GYPC, CD81, CD86, KLHL6, ANXA5, TRAM1, PIK3CG, EHD1, RND3, RAN, OASL, EGR3, LASP1, FLOT1, MRPL18, CLEC4F, HM13, LARP7, HEBP1, RPS15A, NPM1, TOP2A, KIF20A, AKR1B1, MT2A, VARS1, EIF3J, FES, MPP1, SULF2, PSMA3, RRM1, COX7C, PSMB10, SEC62, BANF1, FUS, H2AC16, HMGN2, ESCO2, LILRB4, CDCA4, TSC22D3, L1TD1, NRROS, NFKBIA, RNF7, HNRNPM, CHI3L1, NAGA, APOC1, SMS, SAMHD1, PIMREG, ELMO1, FGFR1, TEP1, GPX1, MS4A6A, SLFN13, DHX9, ACTG1, ALDH2, PF4, STK17B, TRIM59, BEX3, MT1G, STEAP3, DBF4, ASS1, ARL11, FTL, SNX1, DPY30, ABCA9, RIPOR2, PALD1, CEBPZOS, QKI, DHX15, ZC3H15, KIF1B, LMO4, CLEC6A, FCGR1A, PPP1R15A, RASSF5, MACIR, POLR2E, CD48, FTH1, CHI3L2, UBE2L3, DNAJC2, LYVE1, NCF2, MKI67, CNIH4, LRRFIP1, UBE2A, KCNN4, FCHSD2, FABP3, RPL22, CLTB, SLC25A43, ETV3, ATP2B1, SAMD9L, TF, SDF2L1, CFP, CD37, KIF20B, RHOB, CTSL, FGD5, RPL13A, KPNA3, MACROH2A1, DLGAP5, NOP16, PPARG, HJURP, MACF1, QPCT, LAP3, SLC29A1, JAML, NDUFAF2, SNX6, LSM5, SERBP1, ITGAV, JARID2, WDR43, PPP1CA, PTGER4, HLA-DQB1, TGFBR1, CHMP4B, CDC20, TIMM50, ZYX, LPCAT2, NAP1L1, SELENOW, SRSF2, SLC15A3, RPL24, CRIP2, PLEK, AP3M1, INCENP, TYMP, RPA2, NDUFB7, MMD, TPST2, ANAPC5, HTRA1, GSPT1, EEF1G, TTYH3, RAB5IF, SELENOF, DDX18, ABHD2, RBM39, C6orf62, RPL12, TIMM17A, RBPJ, CTSK, IGF2R, SGO2, MEF2A, THBS1, RBX1, MCOLN3, VDAC1, ANOS1, MYCBP, DUSP6, NUDT9, ANLN, APOBEC3A, SQSTM1, CTSZ, DHRS7, CCT7, TOR1AIP1, VDAC2, SLC31A2, PDIA4, AP2M1, KLRD1, NECAP2, SEC11C, OLFML3, ENO1, DUSP3, RBBP7, EIF4A1, SULT1A1, SERPINB1, MCM6, HEXB, TSEN34, TRMT1, RGL1, NAT9, PCLAF, EIF2S2, HNRNPA3, RPL13, NMI, MIS12, RACGAP1, STAT1, DTNBP1, TGFBR2, NINJ1, AURKB, CCL23, RPS14, TMEM9B, UBE2T, CCDC25, CAMK1, XPO1, TNFSF10, RPL31, LYN, SDC2, EEF1D, PICALM, CEP83, CMTM6, SSRP1, NUF2, AIFM2, FCGR2A, TOMM40, RNH1, APOL6, MYD88, MTDH, GPR183, UBA52, EIF3F, C11orf58, CALM2, SPN, RNASEH2A, CYP4F2, CTSV, EXOG, CD300E, TPRG1L, EEF1E1, ECM1, CDKN2D, CLN8, NDFIP1, CSF3, NDUFS5, SCO2, TMEM258, PLD4, WWP1, RBP4, PLA2G7, CENPW, TNF, SELENOK, SLFN5, SF3B3, HSBP1, GEMIN6, RDX, STOM, ACSM5, RHOA, CXCL5, IER3, TMEM59, PDLIM4, MGST3, PTGES3, SF3A3, CPSF2, MT-ND1, SH3BGRL3, CYCS, IMMT, EVA1B, RPS17, KDM7A, RPL22L1, HS3ST1, RASGRP3, ANKRD11, HNRNPK, MYBBP1A, CDR2, EIF5A, PMP22, SFXN1, CCL16, RPL35, ATP5PO, RFC4, RENBP, EIF2S1, SMIM10L1, TUBB6, RFC2, STUB1, RASGEF1B, SPINT1, RAD51, CTSB, KGD4, CXCL1, RASSF4, NPM3, RPS6, FOXN3, UFM1, SNRPG, EGR2, SAE1, CENPF, PINK1, RAI14, USP36, NUCKS1, CFH, LSM6, NFATC1, UQCRB, ARPC2, SYNCRIP, TPM1, RBM8A, SLC48A1, HRH1, SMARCA5, CBFA2T3, TFDP1, NR3C1, SRSF1, GINS2, SH3BGRL, SPC24, NDUFB10, GNG12, CHN2, LRRC8A, PEPD, AVPI1, DUT, RAD23B, MERTK, CD72, ARF6, H2AX, NAGK, TMSB10, GNS, IL1RN, NDUFC2, CALR, ATP5MC3, MRPS17, BDH2, TECR, TOMM7, BIN1, PTPRM, CACYBP, ENTPD1, NFKBID, ERMARD, PSMG2, RPLP2, TMEM255B, POLR3GL, PDLIM1, ARG1, LIG1, BAZ1A, SEMA4B, AQP1, TAP1, ATP5F1E, MED30, GUSB, LPAR6, ATP5IF1, SPARC, TSPO, GNA15, GLMP, HLA-DRB1, FXYD5, TFRC, AP2A2, EID1, MDM2, ADGRE5, SNRNP27, SRI, TIMD4, NCOA4, CLTC, BATF3, KLHL5, TGIF1, SLC4A7, M6PR, DPP7, AZIN1, CYFIP1, LZTR1, MT-ND6, RAD54L, CCNL1, RNPS1, BIRC5, PLEK2, NAA50, CD53, NCAPG, RPS2, FBL, ZFHX3, DAZAP1, MAFF, MAP4K4, GNPNAT1, GCSH, ATP6V1E1, HDAC2, PDIA6, LHFPL2, VMA21, RPL14, ZBTB20, ASAP2, SDS, MRPL12, RAB3IL1, MSR1, NCF1, ZBP1, ZEB2, SLC1A5, CCL14, CENPS, RPL27, BCAT1, DPYSL2, AQP9, PIH1D1, PTPRA, S100A4, IMPDH2, ARPC4, GOT1, FH, EGR1, FXYD2, CCDC88A, IRF5, SLAMF7, ADSS1, PSMB7, PRUNE2, ILF3, SAT1, TYROBP, MT-CO1, CBX1, NFIL3, IDH2, DENND2B, TSSC4, CCR7, RPL28, CLEC4D, PDS5A, TKT, HLA-DQA2, CHML, RIN2, EPS8, CENPM, QSOX1, OLA1, SPTBN1, KDM6B, HNRNPDL, HSD17B10, KIAA0930, UBA2, EFHD2, TUBB4B
Column: 41598_2021_86002_MOESM4_ESM.xlsx-Myeloid_Signatures-geneSymbol
Caption: To interrogate pathologic pathways in the **3**  Supplementary Information 4

Genes (337): IDH3G, NDUFS1, DMAC2L, ACADL, TNFRSF1A, OAT, GPT2, MT-ATP6, CROT, GPX1, RFESD, COX4I2, ECI2, SDHB, TXNRD1, HSD17B4, PRPS2, DNAJC15, NDUFS3, NDUFV2, MDH2, NDUFAF7, COX11, CYBA, HADHA, COX10, ECHDC2, GPX8, SLC2A1, ATOX1, TKT, FAS, PDK1, APAF1, CYBB, NDUFB3, ETFA, ACOXL, AUH, SLC2A5, IDH3A, IDH2, NDUFS5, SLC2A4, AKT2, CASP2, COX8C, ACADM, SCO2, UQCC3, COX5A, NDUFAF3, NDUFA10, NUBPL, NDUFB11, NDUFA13, NDUFA3, UQCRC1, PFKFB3, PRDX5, G6PC2, RGN, SLC25A4, UQCRC2, HAAO, COX4I1, SLC2A3, NDUFB4, COX14, SLC25A17, ATP5PF, COA1, AGXT2, RPIA, PDHX, UQCR11, COA3, PFKFB4, COA6, COXFA4, NDUFS2, ACADVL, ALDH7A1, ABCD2, RELA, IKBKB, ACOX1, NDUFB7, PC, TACO1, ATP5MC1, PDPR, MT-ND5, BID, COX6B2, ACOX2, MT-ND4L, BAX, COX7C, PDP1, GOT1, TALDO1, PRDX2, NDUFB5, DLD, GAD1, NDUFA9, CPT2, NDUFAF8, MPC1, NDUFS4, NDUFS8, NDUFA6, MCCC2, H6PD, ATP5ME, ATP5PD, PDK4, OXA1L, AGXT, PKM, FH, PDHA2, NDUFA12, HIBCH, COX8A, SUGCT, PRDX6, MT-ND2, SDHD, NCF1, UQCRFS1, DECR1, SLC27A2, NDUFA8, UQCC2, CASP7, ECHDC1, MPC2, TWIST1, NDUFS6, AASS, NDUFB2, SDS, EHHADH, GPX3, SDHAF1, BAK1, NFKB2, TTC19, COX6A1, PDHA1, GPX2, FABP1, CEP89, GPX6, CASP10, ADIPOQ, ATP5F1B, DLST, COX7A2L, NDUFA11, SCO1, CYCS, RBKS, COX19, PEX5, ACOX3, CS, SOD3, IVD, NDUFAF4, NDUFAF5, LDHAL6B, MT-ND4, UQCC1, MT-CO1, PDP2, SDHC, PEX13, RPE, ECI1, ACSBG2, IDH1, BCS1L, PHYH, ACSL5, NDUFB1, ECHS1, ATP5F1A, PFKFB2, TIMMDC1, MT-ND1, SDHAF3, PGD, SUCLG1, UQCRQ, ACAD11, NCF4, ABCD3, NOX4, MT-CO3, COX17, NDUFAB1, ACAA2, HADHB, SESN2, COX6A2, CASP9, ETFDH, TKTL1, MT-CO2, UQCRB, PRDX1, NDUFAF6, MT-ATP8, PDHB, OTC, NDUFB9, CASP3, COX5B, GSR, ATP5MF, TRAP1, COA4, SOD1, PRPS1L1, ATP5F1E, NDUFB8, TXN, DLAT, ETFB, ARG1, OGDH, NDUFS7, DIABLO, TXNRD2, CASP8, NDUFA5, BDH2, HTRA2, COXFA4L2, G6PD, GRHPR, NDUFA1, BCL2L11, SDHAF2, REL, ALDH4A1, UQCRH, SOD2, NDUFB10, TMEM126B, GPX7, COX15, NDUFAF2, ATP5PB, HACL1, SDHAF4, MT-CYB, PRDX4, COA5, IKBKG, COX7A1, MT-ND3, LDHAL6A, GPX5, TXN2, LEP, COX7B, NDUFC2, RELB, ACADS, NDUFV1, OXCT1, NDUFC1, COA7, CASP6, ATP5MG, IRS2, ATP5PO, COX6B1, TKTL2, HADH, COX7A2, CCS, CYC1, GLUD1, P4HB, IDH3B, ATP5MC2, ATP5F1D, BAD, UQCR10, PEX2, MT-ND6, FASLG, NDUFB6, NCF2, NDUFA2, COX6C, ACO2, COX16, COX7B2, TP53, GSTP1, NUDT2, ACACB, AIFM1, CPT1A, NDUFA7, ABCD1, NDUFAF1, NFKB1, NDUFV3, PDK2, SURF1, GCDH, PRPS1, ACAT1, COX20, ACAT2, ATP5MC3, PSAT1, OGDHL, PRDX3, ENDOG, HKDC1, SUCLG2, COX18, PEX7, SUCLA2, NOX5, IRS1, SDHA, PDK3, UQCRHL
Column: 41598_2021_86002_MOESM4_ESM.xlsx-Metab_ROS_Apoptosis_NFkB-geneSymbol
Caption: To interrogate pathologic pathways in the **3**  Supplementary Information 4

Genes (12): HIF1A, TNKS, PPARG, BAX, STAT1, ERBB2, TGFB1, CSF1, BRD4, PPARA, IFNG, CD38
Column: 41598_2021_86002_MOESM7_ESM.xlsx-All_Drugs_Targeting_IPA_UPRs-Unnamed_3
Caption: myeloid populations, we compared them to previously published myeloid signatures (Fig. 5d, Supplementary Table **6**)  Supplementary Information 7

Genes (15): LIPE, ATF2, IL2, FLT3LG, LCK, IKZF3, TLR3, RNASE1, ITGB2, PRKCQ, IL13, STAT1, AR, EPAS1, SIRT3
Column: 41598_2021_86002_MOESM7_ESM.xlsx-All_Drugs_Targeting_IPA_UPRs-Unnamed_9
Caption: myeloid populations, we compared them to previously published myeloid signatures (Fig. 5d, Supplementary Table **6**)  Supplementary Information 7

Genes (13): ERBB2, BAX, TGFB1, HIF1A, STAT1, CSF1, BRD4, PPARG, TBX2, PPARA, IFNG, TNKS, CD38
Column: 41598_2021_86002_MOESM8_ESM.xlsx-All_Drugs_Targeting_IPA_UPRs-Unnamed_3
Caption: with drug-related gene expression profiles using the perturbagen CMAP database within CLUE (Supplementary Table **7**)  Supplementary Information 8

Genes (20): PRKCQ, SHH, LIPE, IL13, RNASE1, FLT3LG, IL2, GATA3, SIRT3, TEAD2, IL3, IKZF3, TLR3, B4GALNT1, ITGB2, LCK, AR, EPAS1, ATF2, STAT1
Column: 41598_2021_86002_MOESM8_ESM.xlsx-All_Drugs_Targeting_IPA_UPRs-Unnamed_9
Caption: with drug-related gene expression profiles using the perturbagen CMAP database within CLUE (Supplementary Table **7**)  Supplementary Information 8

Paper: PMC8007747 (part 4 of 4)
